Paper: PMC6176546 (part 1 of 2)
Source: Rummagene, which extracts columns of genes from supplementary tables. Genes are given as human symbols even where the study used another organism, and not in the table's order.

Column: Table_3.XLS-sTable3_proteins_Mouse_vs_Human-gene; Table_3.XLS-sTable3_proteins_Mouse_vs_Human-gene_label
Caption: Supplementary Table **S3**  SWATH data tables for the mouse vs. human comparison in Figure 2B  Click here for additional data file
Genes (2094): CLTA SCYL2 THSD7A CLCN3 SHANK1 GMFB NUMBL RAB2B LRRC4B CNIH2 DCTN2 TMED7-TICAM2 RAB6A ABCE1 CDC37 SNX30 PEX19 RPSA RAP2A TAB1 SCAMP1 ATP6V0A1 GSN ANXA3 PCDH19 PRKCB STK39 SYNGAP1 ADGRL1 CAMKV PRKAR2B GMPR BLMH SLC6A1 BDH1 PICK1 FAF2 ABAT RAD23B CTNNA2 HNRNPH3 SLC41A3 ADAM23 PITPNA TSC1 CYTH3 RABGGTB LANCL1 DNM1 EPHB2 CLINT1 NTRK3 CACNA1B DCTN4 SPTB NETO1 VIM SYNJ2BP REEP1 TTC9B TSN RALGAPB ALDH2 TMEM33 VPS13A GLUL PEF1 LLGL1 EXOC3 IGSF8 ACAD8 NFASC GBE1 KCTD12 PTK2B GRIA2 CEP95 NRCAM AMPD2 INPP4A NUTF2 TIMM13 ECHS1 PRKAG2 KCNJ6 CACNA1E EPRS1 CADPS2 RPL15 LY6H SMPD3 PPME1 LAMTOR1 CAMK2A ABLIM1 ENO1 DARS1 HSP90AB1 STUB1 VPS25 STX1A RPS4X CACNG3 TUFM ABCG2 ALYREF KLHL22 STXBP5 DLGAP1 RPL7A PI4KA FASN AGK ACTR1A TRAPPC10 GNAI3 SPTAN1 FBXL20 RAP1B ADCY9 CYLD ERMN SPCS3 PCMT1 DYNC1LI2 FH GIT1 MYL6 GNA13 PSMC2 GNB1 GSTM3 PRDX3 PRKCA GRIN2A GRIA3 ATP6V0C SLC4A8 ARPC1A ICA1 HSPA4L RLBP1 LRRC40 PSMA3 TMEM178B CPNE1 ATP6V1H DTX3 SNPH ANXA11 YWHAE CDH8 NCKAP1 ALDOC SLK PDE1A SH3GL1 NCSTN PRKAG1 CSNK2A2 NCS1 COX7C VAC14 EEF1B2 PLP1 BMPR2 CCDC177 CSNK2A1 SAMM50 ARRB1 RPL4 IARS1 IQSEC2 PYGB CYFIP2 SRPRB MAPK8IP3 ERP29 DDOST GFAP OLFM3 CFL2 MAP1LC3B TNS1 ROGDI STMN1 GIPC1 CACNA1A AP3S1 RO60 NBEA TMEM222 CAMKK1 WASF3 SCN1A CUL5 RPS6KA3 YARS1 ATP5ME ANK2 HSPA9 VPS28 GRIN2B DYNLRB1 ITGB1 BCAN MAP4 SEC14L2 LETM1 AGPAT3 RAB11FIP2 ITGAV AP3B2 ITSN2 PRDX2 MLYCD SH3GLB1 CCT4 ERMP1 CARMIL2 GPM6A ACTN2 NIPSNAP3A GDAP1 CLIC4 RAB39B ANK1 WASL PLS3 RPS18 MYO5A CACNA2D3 NME2 SCN3A SGTB EGFR BRK1 NHERF1 ATP6V1A GSTM1 ICA1L AUH SMAP1 VDAC2 MTMR2 RAB5C PACSIN1 RPS13 STRN3 SEPTIN5 SH3GL2 CNTN1 GLS RABGGTA TBC1D17 PPM1F PTGES3 WIPI2 TNPO3 GBA2 KLC2 KCNA4 GABRB1 CHRM1 PACS1 ABHD12 PPP5C ATP1A2 ACAA1 TBK1 CNTNAP2 NEFL SYNPR SLITRK2 PPP3CA WDFY1 CYCS MTMR9 PREP ITGB8 ABCD3 PPP1CA CHMP3 RPS3 TUBB2A EIF4H SKP1 ALCAM GABRA2 GLO1 ACTR3B PLEKHB1 NDUFAF3 DDAH1 COPS5 GCSH GNG5 COX5B CDH2 SYT12 CRACDL ROBO2 CTNND2 MAP2K1 PRDX1 PA2G4 RAB14 MAGI1 ELOC MTPN GSTP1 GRB2 FAM177A1 GAS7 HPRT1 CYB5R1 MRAS UBA5 ST13 CALB2 FAM81A NDUFA8 DTD1 UBE2O RABL3 GNG4 UBAP2L ELFN2 MAP6 TKT GNG13 PSMB6 DSTN CACNA2D1 AP2A2 RAB4B AHCYL2 PPP2CA CRK RPTOR RGS7 RAB5A TBCB AP1B1 CCNY ADAM11 ADCY2 ABHD6 GSK3B CAMK2D RPL36 OPCML HSPA12A RDX CAT DNAJC19 EMC6 RUFY3 NRXN2 PGD PALM RNF11 SYNCRIP RPL24 FKBP1B HRAS BEGAIN ARHGAP44 UBXN4 RELCH PPP1CB SH3GLB2 ATP5F1B PGS1 GRIA4 WDR1 INA UNC13A GNB4 NECAB2 PTPN23 DCLK2 PHYHIP PI4K2A PFKP HACD3 SLC27A1 PDHA1 RAB23 KIAA1549 SRC SDCBP UQCRC1 CISD2 ALDH1L1 ACSL6 PPIL3 KRT1 SLC9A1 ATP6V1C1 NLGN2 MAPT CROCC CYRIB YWHAQ SURF4 LAMTOR2 USP14 VPS51 VBP1 COQ10B KCNC1 SEPTIN10 SLC25A3 GLOD4 PGM1 PFDN5 PSMA2 DIP2B CYC1 PBXIP1 IPO5 DNAJC13 SLC25A5 VPS4B SLC25A20 ACSL1 THEM6 PALM2AKAP2 PPIA PPM1E NUDT11 MTCL3 CBARP KARS1 CAPZB SPTBN4 PSMD12 PSMC1 SEPTIN9 RPS14 RPL11 VPS50 TNR RPL13 CIT MYADM ILK RAPGEF2 SIRT3 EPB41L1 KCNJ3 DYNC1I1 ATP2C1 CPE GAD2 SLC22A23 DLGAP4 CPNE2 RAB3D DDX39A HEPACAM APBB1 ENO2 TTYH1 SLC7A14 ARHGEF11 TIMM23 FABP3 LRRC7 APRT ACVR1 MRPL22 GNB2 SNX1 RHOG SYP NPTX2 ASS1 UQCC1 ALDH1A1 RPL18A SCFD1 SFXN3 CAPNS1 SPTBN1 EIF4A1 HADH CA2 NFU1 EPB41L3 HADHB CNNM2 CDC50A IGBP1 MTHFD1 STRAP SLC25A42 PGAM5 SACM1L SNX4 EIPR1 COPS4 AGL AGFG2 OSBPL2 VSNL1 PSMD14 DDB1 RPS6 TOMM22 CRTAC1 GLG1 EDF1 GNAI2 C2CD5 PRR7 ADCY1 SLC12A2 TUBB GPX1 PLCD3 DAG1 PRKRA DOCK3 FAM171B NLRX1 DNAJA4 PRKAA1 GRIN1 BAG6 GNAZ TMED9 ACSBG1 SCN2A RPN1 CPLX2 ITM2C PCCB WDR44 YWHAG ANKFY1 FRRS1L ATP6V1G2 SLC25A23 TTN RTN4RL2 LRPPRC ARFIP2 TPM3 ARHGAP35 PLCB1 HSPA4 EIF4E PSMD4 CSNK1D TF EMC1 GDAP1L1 RAP1GAP2 ARPC5L GPD2 MOB2 MLF2 RIMS4 ALDH6A1 SLC25A27 RTN3 RPL32 GDA TIMM22 DMD NEO1 KIF13B RAB2A ATP6V1B2 PHF24 ME1 PRDX4 RPH3A PGLS PPFIA3 STRN PPP2R2A ETFA PTPRD GABRA4 ASAH1 DNAJB6 MPRIP PSMD6 CALB1 SLC2A3 GRIA1 WDR37 SIPA1L3 CTTNBP2 ADGRB1 PGM2L1 RAB3GAP1 TOMM40L AP1S1 GDI1 EFHD2 KCNA2 SULT4A1 ADK ALDOA NECAP1 CTSD GAK TMEM11 ACADVL UQCRQ DLAT ICAM5 PLPPR2 CDK14 DNAJC5 DYNC1LI1 PPP1R9B FLOT1 TFCP2 DCAKD VAPA CACNG2 KYAT3 RHOB SLC6A17 COPB1 RABIF HSPA1B PICALM CKMT1A AHNAK2 PDIA6 AP3M2 GPC4 SLC1A2 RMND1 SCN3B OSBP DAD1 ILDR2 TCP1 CDH13 PYCR1 RPS11 ACAD9 KIF1A MAPK3 SORBS2 VPS11 ARHGAP5 DGKB SLC22A17 NAPB WASF1 RASAL1 PIP4K2A HBA1 EPS15L1 KIAA0513 DNAJB4 PHB2 TUBA1A HDLBP TWF2 CLASP2 SFXN5 NADK2 DPYSL4 ASTN1 RUVBL1 ATP5PO NAXE RPS12 ACTN1 SRI ALDH18A1 GRIPAP1 RTN1 COPB2 NOS1 CYFIP1 SEPTIN3 MBOAT7 ME3 MPC2 STK32C LRRC57 FUNDC2 UCHL5 SLC25A46 KCNA1 VPS35 CHORDC1 RANBP9 PDK2 VPS26A HSPH1 ARPC2 ARL8A EEF1G LRRTM1 STX4 CHEK1 RHEB STX17 SH3GL3 PTPRN2 H4C1 EMC2 ANXA6 PRKAA2 RPS19 RAB11FIP5 C2CD2L PGK1 CACNB2 PRDX6 RAB1B FLRT2 SOX9 PODXL2 PACSIN2 PSMC6 CNTN2 USP7 DHODH LACTB TMOD2 SLC17A7 DNAJA1 WDR47 LNPEP RDH13 YWHAB EIF4A2 SNAP23 SRGAP2 GOPC ARHGAP1 HNRNPA1 GABARAPL2 EHD3 PHYHIPL CAMK2B SNX5 RDH14 SYNPO RGS7BP NAPG PSMA5 LINGO1 PCBP1 COQ5 DAB2IP MDH2 GHITM AHSA1 POR EFR3B KIF5C FBXL16 GPS1 MYL12A CRAT HOMER2 PLCH2 EPHA4 CLPTM1 ATP1B2 AGAP1 RAC1 ABCF2 ACACA RPL23 PLCL2 LDHB ACTG1 STOM RPS28 KCND3 GRM5 HDHD2 NRBP1 STXBP6 AAK1 GNAQ GPR158 REEP2 MAP2 TRIM2 TPT1 BPNT1 PRXL2A IARS2 ATP2B2 ITFG1 CPNE6 HDAC11 OLFM1 TXNDC12 TUBG1 DOCK4 PSMD3 NPTN PIK3R4 ADCY5 CASKIN1 CPNE8 RPS16 SGTA PGRMC2 XPO1 TRAPPC4 LDHA PDAP1 PTP4A2 DNAJC11 DCLK1 ARL1 RPS17 ANXA7 PANK4 SNX2 VCPIP1 PPIL1 DBN1 PTK2 MBLAC2 NDEL1 SDHB GRM7 DIRAS2 CALM1 RPL13A GDE1 HSP90B1 FECH PEX5L HUWE1 IGSF21 SIK3 ABI1 PSMA7 ARC ATIC DGKE NDUFS2 NANS CADM1 INPP1 SIRT2 CAMK1 PEBP1 DOC2A ATP8A1 ATAD1 GABBR2 RAPGEF5 DRG2 PAK1 DNAJC6 KLC1 RAB27B VDAC1 SCRN1 NCALD TMX4 RAB5B TRAP1 ADGRL3 MPP3 MDGA2 KIFAP3 SPG7 DNM2 PSMA1 DGKZ STIM2 ARHGAP32 COA3 SLC44A1 USP9X PCDH7 AFG3L2 SLC25A1 SYNE1 SLC44A2 RASA3 PIK3C3 WASHC5 SEPTIN4 HNRNPR TM9SF3 EIF4G2 PRUNE1 MTFR1L CPT1C OGDHL EPHX1 CKAP5 CYB5R3 RPL14 LRRTM2 PSMB1 SH3BGRL2 MCU MARK2 KIF2A MTOR HERC4 PPM1A MSN CUL3 DTNA CADM3 MAL2 PDCD6 H2AZ2 EXOC4 CAMK4 SEC23A TPPP ANXA2 SYT2 PPP2R1A ANXA5 ITPA DNAJB2 SCARB2 ATP6V0D1 TIMM44 SLC24A2 CLTB IDH2 PLXNA1 PSMD1 ACSL4 ABLIM3 DUSP3 HSPA2 PRDX5 PISD SH3KBP1 NF1 L1CAM MTMR1 ALDH5A1 CNDP2 HYOU1 STX6 RPS8 NDUFB3 PDCD6IP CAPRIN1 ARL2 ACADL ACTBL2 CACNB3 PPID TPI1 TOMM70 PHGDH ITPKA HSPA8 HPCAL1 SMAD2 PRMT8 LOC102724023 PSD3 PSME1 LONP1 ITPR1 CLCN6 TMX2 SLC8A2 TMEM163 UQCRB ACOT9 ATP2B3 STX1B UBE2N SV2B CTNND1 C1QTNF4 RPL17 GAPDH EPB41L2 RAB18 FUS PSAP LGI1 STOML2 SORT1 RIC8A STRN4 PAK3 TMEM160 MTHFD1L RPL23A VAT1L SFXN1 TDRKH DENR PIP4P1 ELAVL2 WDR48 TPM1 TECR ELOB PPIF ARFGAP1 VPS18 PDHB CADPS EVA1A FKBP2 PFDN2 GABRB3 AP2S1 RPL26L1 CS KIT DMXL2 HIP1R CACNG8 ATP8A2 LIN7C GSK3A NDUFAB1 MFF NDUFB7 PCCA SNX27 PAICS KCNA3 MCTS1 DGKG SPRYD7 NDUFS1 GPX4 NCEH1 DAAM2 PSMC5 TFG CAB39 PPFIA4 ADAM22 CSNK1A1 NRXN1 LMTK3 PCP4 DYNC1H1 ETFDH ARPC5 ATP2B1 SLC25A22 TESC SLC1A3 IPO7 GNPDA1 SLC4A4 TJP1 STX12 TOM1 PSMD2 CLPP RER1 AKAP10 NAP1L4 HK1 MFN2 SHISA7 ABCB7 ANP32B LTA4H PRPS1 RANBP1 GPM6B RPS10 EZR APBA2 SLC27A4 RRAS2 GABRA1 CAPN1 SUCLG2 GRIK2 NIPSNAP2 OCIAD1 MAPK15 TENM3 ESYT1 ABI2 RTCA PIP4K2B RPLP2 S100B SGIP1 PPP3CB ATP9A TXNL1 PRPSAP2 ENO3 LSAMP VPS26B ARHGEF12 OMG HSD17B4 MDH1 CTPS1 TUBB3 ARCN1 TMEM94 GNG7 GNAI1 SLC39A6 COPA SLC25A11 REEP5 PKP4 BSCL2 DECR1 GOLGA7B FLOT2 RPL22 DLD EIF4G3 SLC30A9 CCT2 PHACTR1 RAB15 NAP1L1 CEP170 APOE ERGIC1 PDE1B APMAP ACTA1 MYO18A WDR13 CADM4 STAT1 GOT1 STIM1 LIMCH1 CAPZA1 TENM4 MAPRE2 FAU MAP3K5 CALU PLEC GET4 ATP6V1F VAMP2 MTCH1 CLPB DNAJA2 TRIO CHMP6 CTNNA1 SEPTIN7 PEX11B MARK4 EXOC1 LASP1 OSBPL1A GRID1 HAPLN4 TMLHE COQ6 AGFG1 DOCK9 PTPRS PBRM1 SYN3 ARHGAP39 KBTBD11 ERC1 PACS2 PGAP1 RPS2 VPS4A RAB7A PIP5K1C ACTR2 NDUFB9 NWD2 BSN RAB1A SEPTIN6 HCN2 ATPAF1 VAMP4 HYCC2 GNG2 AMPH SLC4A10 CYRIA DBT FARSA SYNGR1 TNPO2 NDRG4 USO1 PELO VDAC3 HEBP1 ACP1 SBDS ZDHHC17 DHRS1 RPL30 S100A10 SHANK2 CPNE3 TSFM MAP4K4 NEDD4L ATP5PB COXFA4 VAPB RGS12 TMEM132B SSR4 PCYOX1L CNN3 ARHGEF7 AK2 PITPNM1 TUBA8 VCL TUBB2B PAFAH1B2 SNCA SHISA6 UCHL1 CDH4 ATP2A2 PDIA3 LAP3 TBCA MAT2A PPP1CC DBNL RAB33B SLC25A4 AVL9 ROCK2 SKIC3 RPL5 OTUB1 CSK ARMC1 YWHAZ RAB10 DLG3 SORBS1 NSFL1C RAB3A MTX1 CRYAB CORO1B LMO7 CACNB1 MARK1 SLC17A6 DDX19B ACAN HOMER1 ATCAY ARL6IP5 GAPVD1 CAPN2 PTPRZ1 SLC25A13 DDX6 DST SHTN1 HNRNPA2B1 RAB3C OSBPL8 EXOC5 MTCH2 TMED2 ARHGEF9 SLC32A1 SMS PRKAB2 GPSM1 ARL15 CHMP2A HCCS KCNAB2 PTPN9 PADI2 NEFH RPL7 SORL1 COPS2 ADGRB3 ARHGEF6 NAGK PRKACA P4HB NDUFS8 CHCHD3 PFN1 HSPA13 LRRTM4 ERC2 RIN1 OSTF1 NCAM2 RRAGA USP46 BRINP1 ARFGEF3 TIMM10 CAP1 PLPP3 RYR2 RGS14 CORO2B CAMLG RPS5 LANCL2 SBF1 PNPLA6 STX8 LARP1 NRAS ADSS2 SVOP NARS1 MICOS13 KALRN FKBP8 STRADA CSE1L STAM SYN2 ABR GPHN CDKL5 EPN1 PPP1R21 AGAP2 CSPG5 GFRA2 GUCY1B1 PC VPS13C CAPZA2 HSPE1 COPS6 TAOK2 MAP2K4 TBC1D9B TM9SF2 RPL38 RBSN DDX3X PDE4B LGI2 EXOC2 CFL1 PCDH1 NKIRAS1 CMPK1 CDS2 SEC22B TRAPPC9 RAP1A ANXA4 G3BP2 MICU3 GRM1 FAHD2A NT5E SHISA4 PAFAH1B3 VCP GNA12 CCT3 ARPC4 GJA1 PDCD5 DPYSL3 ATP5F1A PSMB5 PFKL GABRA5 LIN7B ALDH1B1 VAT1 TPD52L2 MACF1 RPL9 SLC25A12 LRRC4C TALDO1 TOMM40 GMPPB CNKSR2 RAB9B CBR1 CAMK1G COX6B1 PTPRF DERL1 MTFP1 PLXNB1 STIP1 PDXP PRMT1 KCTD21 CNOT1 NLGN3 CNTNAP1 MBP GLTP PTPA KCNMA1 DAGLA SAR1A ATP1A1 RAB21 PRKAR1B DPYSL2 CPNE7 PPM1H CAND1 GK LGALSL CDC42BPB EIF5A TAGLN3 PEA15 THNSL1 PRKAR1A GSR USP5 ADD2 NPTXR GABBR1 NEFM RAB31 FAAH TUBB4A RALA SV2A PMP2 PLXNA4 DCTN1 NTM RAC3 SLIT1 MAPK10 SLC4A3 IST1 TMOD1 ATAT1 PRKCG RTCB NDUFA10 CDIPT ERBIN SNX3 PGAM1 MAP2K6 CTNNB1 VMA21 CRMP1 PTEN WDFY3 GNAO1 PSMD13 EXOC7 RAP2B TTYH3 PYGM DPM1 CCT7 NAPA NRXN3 SLC9A6 PARK7 SLC6A7 FAM131B KPNA3 SYN1 GANAB SMIM20 PCSK1N KIF5B MYH9 IDH3A ARL3 UQCR10 LRRC59 NSF TK2 SLC2A1 PRAF2 CHL1 NEK7 GUCY1A2 BECN1 TMED10 SEC24C AIFM1 SNTB2 HSPE1-MOB4 SYT1 NUDT9 NIPSNAP1 VPS33B MAOA PSMD7 EEF2 IMPA1 EML1 SNCB DLG1 IDH1 MAPK8 PSMA4 CDK5 ME2 PLD3 CDC42 WFS1 DPYSL5 AHNAK UBXN1 UQCR11 AGPAT1 SYT17 ENOPH1 UBR4 EEA1 BAIAP2 KATNAL2 SNTA1 EIF3C AIP TIMM50 CYB5A MYO1D SHANK3 SESTD1 CPNE4 UGGT1 NDUFA13 THEM4 NDUFS4 SLC25A24 TLN2 GDI2 SPTBN2 PPA1 NDRG1 IQSEC1 SCAI EIF4B RPS15A RIMS1 BCKDK RPL27 AK3 SLITRK5 TRAPPC2L PCLO VPS52 RPL18 SLC30A3 AIMP1 RHOT2 RAB3GAP2 PDE4D GNB5 PAFAH1B1 PPP2R5C DLST CEP170B MMUT PCDH9 AP3D1 NEBL NAMPT S1PR1 DDX1 NEDD8 NFS1 SCG2 KIF3B SEPTIN11 KIF3A AP2B1 MARK3 OCIAD2 COPS3 VTA1 ACTR1B EEF1A2 VPS53 PSMC3 COQ9 ADD3 CTBP1 PSMA6 RACK1 HNRNPA3 PPP2R5D GABRG2 UCHL3 PHB1 SCN1B TWF1 LETMD1 MYO6 NTNG2 SNAP25 CDH10 MAP1A TSC2 FBXO41 TPD52 SEC31A FSCN1 ATL1 CSDE1 NDUFA9 ECPAS ABCB8 CRKL CCT6A PCK2 SLC8A1 TP53I11 PPIB RAB35 MCCC2 RUVBL2 CISD1 ATP5PD DPP6 FAM171A2 MMS19 MAPRE3 GNL1 FAM171A1 MPP2 KRAS CCDC6 UBB RASGRF1 EXOC6B CKB APPL1 IMPDH2 RAB4A C1QL3 RASGRF2 ACBD5 DKK3 SEPTIN8 COPS7A MAT2B RPL10A TUBB4B IVD TRIM32 NTRK2 RAB24 TOM1L2 PIN1 PSMD8 SMAP2 PNPLA8 NDRG3 MT-ND1 ATG7 PFN2 SUOX BCS1L MAGI2 OGT UQCRFS1 TANC2 NCAM1 CRYZ CPOX UGP2 PRRT1 ACO2 QKI PCBP2 IDH3B ARHGAP21 PPP3R1 PDK3 NPTX1 MAG CACNA2D2 PFKM PRKCE GNAS CAPN5 OGDH STX16 BRSK1 GABRB2 ANKS1B ABHD16A DLGAP2 TMEM43 CORO1C PDK1 NCAN PSMD11 VCAN MAP1LC3A MFSD6 TMEM35A RABGAP1 PDP1 IMMT RAN KCND2 MTX2 RAP1GDS1 HADHA WIPF2 ANKMY2 PTPN11 TMT1A MAOB SEZ6L2 SCAMP3 PDE2A KSR1 TRAPPC3 OXCT1 ANXA1 LRRC8A HPCA RPL6 CACNB4 VGF KIF21A IRS2 PPP1R7 TBC1D15 CALCOCO1 NME3 DPP10 KCNQ2 DMWD RPS9 ASIC1 BCR HSPA12B CAMK1D HAPLN1 TENM2 NIT1 HAX1 MYH14 DCTN3 TIMM8A HAPLN2 UBE2L3 SLC25A52 ACOT7 SUCLG1 ABLIM2 SLC12A5 HSD17B8 STXBP3 UBQLN2 QDPR HPCAL4 FARP1 CNP OAT NT5DC3 ATP1B3 GLRX5 KCTD16 KPNA6 RHOA CSNK1G3 AFDN TRAPPC6B NDUFS3 CAP2 TUSC2 TNIK PTPRA AGPAT4 CCT5 STXBP5L ARHGDIA APOO PLPBP PDXK RPL27A VAMP1 COX5A GNG3 PEX14 SLITRK1 ARFGEF2 MPP1 RAB6B FYN EHD4 PDHX DNM3 PPP2R5E TUBB6 AKR1B15 NDUFA12 ITSN1 SH2D5 KCNIP4 UBE3C VPS33A SLC12A6 MICU1 SNX17 RAB12 ATP1A3 SUCLA2 PKM GRIP1 OXSR1 CSRP1 TTC7B GNA11 ANK3 CORO1A AGAP3 IQSEC3 SCP2 CNTFR RANBP6 NCK2 GNG12 CPNE5 RAB33A ADAP1 ARL8B OLA1 AP2M1 GOT2 AK5 CAMK2G SDHA DLG2 MAPK1 DNM1L RPS3A AP1M1 HM13 SLC39A10 NECTIN1 SNX12 ELMO2 HSP90AA1 ADD1 CDH20 MYL1 CDH11 RPLP0 TRAPPC1 FHL1 MECR SRGAP3 RAP2C INPP5A CALR TMED5 GGT7 ACTR3 CANX MAP7D1 CTTN ATL2 CSNK2B SKIC2 TAOK1 CHMP7 DAAM1 CC2D1A GET3 GAD1 DNAJA3 RAPGEF4 MCF2L SIPA1L1 NDRG2 GRM2 SSBP1 KPNB1 DLG4 AKR1A1 ATP6V1D ATP1B1 ARF6 PIP4K2C PSMC4 SLC25A25 YWHAH AP1G1 SOD2 BIN1 FKBP1A GPI CADM2 ACLY TTLL12 HMOX2 MINK1 TST VPS16 GGA3 GRM3 PDPK1 DYNLL2 VPS45 HTRA2 G6PD RPL19 CHP1 VAMP3 PTPRE NDUFA3 PFKFB2 HSD17B10 LIN7A PGRMC1 NDUFV2 UBA1 SH3BGRL3 AKAP7 IDH3G EPN2 MADD WDR7 NPEPPS SRCIN1 OPA1 MTX3 GRK2 AP3S2 SLC6A11 AARS1 MYLK PRRT3 CPLX1 CYP46A1 AK1 CAMSAP3 LRP1 EHD1 SCRIB MYH4 TRAF3 CCT8 ATP6V1G1 OXR1 FMNL2 CASK SYNJ1 EIF5 SCAMP5 RUNDC3A EFR3A MARCHF5 FKBP3 TUBA4A ALDH7A1 BCAS3 GPC1 FBXO2 PLPPR4 DNPEP TMEM65 CLASP1 BRSK2 MLEC PLXNB2 FIBP AHCYL1 UQCRC2 UBE2K DLGAP3 SYT3 RCAN1 TIMM9 LYPLA2 NCDN SNAP91 HSPD1 RPL10 PLCL1 RTN4IP1 HSPA5 GPD1 MOG TRIM3 ACSL3 GPR37L1 STX7 KIAA1217 RIMBP2 PTPRG PPP6C ADGRB2 NCKIPSD DNAJB1 ARPC3 UBE2M HNRNPK SIGMAR1 ERLIN2 KRT10 RAB11B MIF CARM1 AP2A1 MAP1B RAB3B TNC GLUD1 NDUFB8 NNT PTPRN FARSB MYH10 RAP1GAP CLVS2 IPO9 ASTN2 OGA ARF1 AHCY NDUFV1 YKT6 STK38L RTN4 RPL12 RPS20 ATP5MK GABRA3 YES1 LRRC73 GPRIN1 CAMKK2 PPFIA2 COX7A2L TARS1 CLTC LRRC47 ESYT2 ASAP1 NUDC GPD1L HNRNPD ARHGEF2 RPN2 RHOT1 ATP6V1E1 PURA RAB22A FSD1L ETFB PRKAR2A FIS1 STXBP1 SND1 ACTN4 RCN2 SYT7 DMTN PABPC1 BCKDHA

Column: Table_4.XLS-sTable4_proteins_Mouse_vs_Rat-gene; Table_4.XLS-sTable4_proteins_Mouse_vs_Rat-gene_label
Caption: **S4**  SWATH data tables for the mouse vs. rat comparison in Supplementary Figure S7  Click here for additional data file
Genes (1880): NWD2 TXNDC12 RHOT1 SLC25A11 PAFAH1B1 TFG CADM3 ITSN1 AP3S1 PPID ANXA7 BDH1 SAR1A GNPDA1 CPNE7 PSMC3 BEGAIN PTP4A2 GNAI2 HTRA2 ACTBL2 PSMD4 DPP3 TESC ADH5 AUH ATP9A ATP5PO COQ10A AP3B2 PITPNM1 DMD TNPO2 SLC25A25 MAP6 KCNQ2 RUFY3 PBRM1 PRKCE OCIAD1 HSPA5 FAAH EFR3A SH3GL2 RTCB EXOC1 CAMKV VCP REEP5 TBCB KPNB1 PHYHIP OSBPL1A MTPN CTBP1 PGAM5 TXNL1 PDP1 HSPA12A LGALSL PRDX3 ENO1 ARHGEF9 ATG7 ATP2C1 HIBADH SLC4A4 CTNND1 TAOK2 BCS1L RABGGTA LRRC8A ROGDI CALB1 SLC8A1 TMEFF2 CSNK1D MYO5A BCAN GABRG2 TRAPPC3 SLC6A7 VAT1 RAB14 PCDH1 CPNE2 DYNC1LI1 THEM4 VPS26B OLFM1 UQCRFS1 AGFG2 ATP2B2 CSNK2A2 EIF5 ARPC3 CACNA1E DDB1 SPG7 SLC25A22 TAGLN3 NAPA CRKL TMSB4X MFN2 AHCY NDUFS3 RPS28 OGDHL NDUFV1 PTPRG ATL2 KRT10 RPL12 RPS8 TUBB3 AP2A1 ACSL1 PTPRN GIPC1 SH3GLB2 FAM177A1 TUBA8 HNRNPU TPM1 GOLGA7B PDE2A COPA SLC22A17 KIF2A PRXL2A RPL27A DLGAP4 KIAA1217 CADPS RGS7BP EHD1 SPRYD7 ACAA1 PHYHIPL RPL26L1 GMPR KCNJ3 PRKAR1B TMED5 VGF PGM1 WDR13 NF1 CHMP3 PTPRZ1 PIP4P1 ATP6V1G2 TMEM160 LLGL1 SLC6A1 GAD2 CDC42 MTMR2 CCT8 IDH1 SDHB PPP1R1B NFU1 CNTN2 SYN3 COPS6 COA3 KIF3B TIMM13 CRAT NDUFAF3 SIRT2 VCAN SPTAN1 TUBB4B AP1S1 PDK2 PPM1H RPS29 HSP90B1 TMX2 TUBB2B DST PKP4 BPNT1 PRRT1 PEX11B GNB2 RPS9 EEF1G LRRTM4 SLC25A27 WDR7 MICU1 HAPLN4 PSMA6 DMXL2 DAGLA RPH3A ARPC1A PSMD6 SNAP25 PPM1A NLN RAB11B SEPTIN6 CORO1C NEFH RNF11 MCU PPP1R7 HSPD1 SLC25A13 ACTN2 ABI1 GNG2 GNAZ AP2B1 VPS35 NIPSNAP1 ABI2 TRAPPC9 ISLR2 CIT KIF13B CAPNS1 MAPK1 HK1 RAP1A GSTM3 RAP1GDS1 CORO2B HPCA KPNA3 CLPB AMPH STIM2 SHISA7 SEC14L2 SCAMP3 NAGK CPOX SCG2 RPS11 VPS28 PHACTR1 EXOC7 FAM131B HAX1 RAC1 DIRAS2 FASN IDH3G PPP2R5E SYNJ1 PICK1 DCTN1 RPS20 GRK2 PSMD3 DYNC1LI2 LETM1 VPS53 THEM6 SV2B SFXN3 CPLX1 CTNNA2 LZTS3 NDUFA8 ARHGEF6 NPTN MTCH1 D2HGDH MTDH RAPGEF4 CPNE4 UBXN1 RAB4B RBMX ARFGAP1 ACADL SUCLG1 PLCB1 PDPR SLC4A3 WASF3 SLITRK5 PDIA6 VAMP2 PPP1R21 UQCR10 SLC32A1 PRKACA CSRP1 UBQLN2 TOMM22 PGS1 HNRNPD PACS2 COX6B1 DCLK2 PPTC7 VPS45 LGI2 ASS1 ARPC5L VPS11 SLC27A4 ZDHHC17 RIMBP2 RPL13 ELOB GRIA4 PDK3 GLOD4 SLC25A5 RAB24 SPTB ELFN2 FKBP1A FHL1 DAB2IP NRXN1 GNAI3 LDHB CAPZB CACYBP FH CFL1 OGDH FKBP3 RASGRF2 PKM GPM6B CNKSR2 MAPK8IP3 GABBR2 P4HB IMMT GRIPAP1 TP53I11 SLK UBE2O VCPIP1 PPP1CA GRIA2 CSPG5 DIAPH1 PTGES3 DTX3 MYO18A RPS19 UBE2M NTM MARK4 MYH4 ADGRB2 SYNGAP1 KIF21A SEC22B CNTN1 ARHGAP39 ATP6V1D CHEK1 DDX5 ATP2B1 YWHAE HSPA4L GPHN TPM3 GSK3B PC PTPMT1 ATP5F1B PLP1 PDCD6 CACNA1B ARHGEF2 SORBS1 PLXNB1 MECR GLO1 STXBP6 UBR4 AMPD2 ARF1 CHORDC1 EFR3B CCT7 FKBP8 GABRA3 GABARAPL2 PSMB6 SYP TUBB4A PPP1CB DNAJA2 SIRT3 EHD3 TRAPPC6B SMAP1 CLASP2 GGT7 DARS1 ACADVL ME1 RAB1A EPB41L2 DNAJB6 ABCE1 ADD3 TMEM33 RANBP1 TPT1 VPS50 RPL15 ARFGEF2 PSMB1 S1PR1 STUB1 PGM2L1 ERGIC1 ANXA6 ATP6V1F NDUFA3 GNA11 HMOX2 LINGO1 TENM2 PEA15 UBA1 UBB ADCY9 ATP5F1A RTN1 SLIT1 ATP1B2 RPLP0 NCDN HRAS CBR1 HDLBP KLC2 DAG1 SEPTIN3 PPP6C RPL4 MAP2 RTN3 GOT1 CORO1A HBA1 GABRB3 SLC6A11 RPL17 NDUFB3 GNB5 CYC1 ABR MCTS1 DRG2 PRMT8 CEP95 RPL18A PGRMC2 SMAP2 ITPKA ATP6V1C1 MEX3B PPFIA4 RPN1 RDH14 CHP1 TIMM23 NCEH1 RPL14 NSF DLG4 AGPAT1 REEP2 ACP1 MAP2K4 TENM3 STX1A RAP1GAP AGFG1 NKIRAS1 CISD2 FBXO41 HOMER1 EEA1 ASAH1 YARS1 DPP10 MAPK15 NLGN2 SCP2 CMPK1 RAB7A LDHA CCT2 LIN7C LY6H DMWD MRAS SSR4 TTLL12 DLGAP3 SRC NFS1 CDK5 SLC12A2 DLGAP2 PSMC5 NEFM NCKIPSD CDH8 FLOT1 RHOG NCKAP1 PRICKLE2 AHCYL1 SFXN5 KCNA2 PIP4K2C SNX5 MTHFD1 DYNC1H1 PSMD2 SLC25A42 BAG6 CAMK2B VPS51 SNX3 MPP3 RAB33B YKT6 TIMM50 CDH10 IPO7 DNAJB2 PLCXD3 COX7A2L SLC25A1 NPTX1 NETO1 SND1 CNTNAP1 RPL5 AMPD3 TTPAL TTC7B LIN7A PLPPR4 AHSA1 GRIA3 SFXN1 PCDH19 PSMC6 EDF1 TMEM35A NCAM1 SH2D5 DNAJC6 ABCB8 GNL1 CLCN6 YES1 MAP1B RAB3D NECAP1 EMC2 SLC30A3 DCLK1 PPT1 COPB2 TAOK1 FKBP2 CSNK1A1 LRRC47 NDRG4 ENOPH1 GNG5 PPFIA2 SLC25A46 CC2D1A LIN7B DCTN2 EZR GNAI1 KIF1A MBLAC2 ASTN2 RASGRF1 OTUB1 GABRA2 CAMK2A HSPA9 BRSK1 SYNPR GLS ABCD3 VPS33B HNRNPR DPYSL3 MADD CKAP5 WDFY3 CYB5R1 ADAM11 ASAP1 BRK1 DTD1 PPM1E PDAP1 COX7C YWHAB RAB4A RAD23B ATP6V1H RAB6A TMEM11 ABCB7 ACTR3B LAMTOR2 CAPZA1 DCTN4 ARL8A GPC1 DTNA NCS1 ME3 RPL10A LMNB1 OXR1 PPFIA3 THSD7A CRK NLGN3 SUCLG2 CDS2 CAP1 ENSA ATP6V0A1 FBXL16 LONP1 STX8 CAMK2G GRM1 USP9X AGPAT4 SRGAP2 EIF4G3 PDXK CAP2 GDI1 PRDX2 DNAJA1 CAPN1 FAHD2A PLXNB2 EIF4A2 GNAO1 VDAC1 VPS52 SAMM50 PCMT1 GSTM1 DDX3X PRKAA2 PTPRE NTRK2 CRYZ SDCBP VCL GAD1 PEF1 ETFDH CLTA GNG12 ADCY5 ATP1B3 SCAMP5 HAPLN2 MAT2B DYNLL2 PCCA NNT XPO7 PLXNA1 CNTFR DNM1L UBE2K RACK1 PRDX5 UGGT1 ALDH1B1 ETFA HYOU1 NEO1 PYGM CAMK2D UBXN4 FLOT2 TOMM40 KHSRP HSPA8 GAK ERLIN2 IARS2 PTPRS RPS2 GRIN2A CS PSME1 STRN3 RTN4 KCTD12 EML1 CALB2 ERC2 TPD52 PPP2CA ATP1A1 WDFY1 ARMC1 TRIO ECHS1 PDLIM5 SPTBN4 TUBB6 RCN2 PHGDH CHCHD3 RPS3A LACTB ATAD1 GRM7 SYNGR1 CACNA2D3 EPB41L3 KBTBD11 KRT1 LRRC7 TSN GNPDA2 CTNNB1 IMPA1 ATIC CACNB1 ITGB1 PRKAR2A RTN4IP1 CAPN2 ABLIM3 RAP2B ALDH5A1 TDRKH ACSBG1 CPD TMEM132B NCK2 SBF1 CCT3 GFRA2 SYN2 USP14 PTEN TST APRT PACSIN1 BAIAP2 CAMK1D NUDC RPL32 EIF4H CTTN RPS12 PADI2 NDUFA12 CYCS LAMTOR1 GRIA1 ATP6V1G1 RPL10 FECH DNAJB4 DBNL OLA1 RABL3 PIK3R4 PFKM MYLK SHISA4 MYL12A MAP1LC3B ACTN4 EPB41L1 NDRG2 KCNA3 RAB6B PDCD6IP CAT GDE1 PSMD1 NEBL RAPGEF2 UQCRQ ARL3 DYNC1I1 RAB1B RPL22 RPL27 ST13 ATP2B3 HUWE1 EIF4E HSPA4 MTMR1 UBAP2L PLCL2 SDHA MT-ND1 ERP29 RPL24 VAPA MAPT CADM2 TMED7-TICAM2 DLG1 IQGAP2 ABHD16A TMX4 PDCD5 YWHAZ SH3GL3 FAM81A EPHB2 CADM1 CDC50A ARC SH3BGRL3 TUBB RPL19 NPTXR ACTR1B GPD2 CCNY PPP3R1 PTPN11 CYFIP1 GSK3A CACNA1A COPS2 AK2 ADAM23 RPL13A BIN1 QDPR CHMP6 USP7 PRR7 MAGI1 HSPE1 KIF5C MAPRE2 STX6 RAC3 ATP8A2 MYH9 RAPGEF5 EFHD2 CTNND2 WIPI2 PARK7 NAXE SIPA1L3 DLGAP1 CKMT1A HCN2 GABRB1 NHERF1 SH3BGRL2 PGAM1 HNRNPK PYGB INPP4A HNRNPA2B1 TUBB2A IDH3B CLCN3 CLTB TTYH1 ADCY2 OSBPL8 MAPK8 HDHD2 GABBR1 IST1 PTPRD TIMM44 ARHGDIA ITGAV HSD17B8 PIP5K1C PHB1 NARS1 ITPA HADHB PCCB TF CYTH1 AARS1 TIMM9 RABGAP1 KHDC4 ATP6V0D1 GIT1 CNDP2 DPYSL4 DBN1 RPS14 RYR2 ENO2 ABHD12 PPP2R1A EVA1A CUL2 PTPRN2 CPLX2 TANC2 MIF RPL18 GPI ACTR2 ADGRB3 RASAL1 ERMP1 ALDH1A1 PSAP RAB2B VTA1 HPCAL1 IQSEC2 CPNE6 ARPC5 DNAJA4 MAT2A CNNM1 PRKCB SLC12A6 TRIM3 NAPB RPS17 COPS3 TPPP SEPTIN9 ARPC4 COPS5 PFDN5 SLC44A1 CCDC6 AGL ADD2 NRCAM TSC1 SCAI ARHGEF7 MDH1 DLG2 RPS13 PRKCA MDH2 MTOR GUCY1A2 PCDH9 USP46 TMT1A PODXL2 AFDN FIBP HSPH1 NTNG2 PIP4K2B VBP1 PSMD12 SRGAP3 HIP1R GSTP1 ACO2 PSMA5 PNP STXBP5 ACOT7 TMED2 ANK3 SH3GLB1 KIT SEPTIN11 VAPB SYNPO OGA SNCB PTMS MCCC2 IDH2 TOMM70 KCNAB2 TRAPPC10 ABLIM1 UGP2 DPM1 ATP5MK EXOC3 NDRG1 GUCY1B1 SRI MTCL3 TBCA AK5 CARMIL2 MAP2K1 RAB3C VPS4B CDIPT NDUFAB1 LYPLA2 RPL36 HYCC2 RO60 OMG TUSC2 SNX2 PABPC1 KCNMA1 SLC30A9 AKR1A1 SEPTIN8 GPR37L1 DDAH2 GRID1 FKBP1B ARHGAP44 SCN1A DUSP3 PSMC2 RGS12 GDAP1 GPC4 RAB5A UQCRB NAV1 GLUL UBA5 ANK2 EMC1 ACVR1 TM9SF3 SMS GET3 RHOB RRAGA NUDT9 RGS7 BSN RAN DCTN3 PGD KATNAL2 STRN4 AFG3L2 AP1M1 FBXO2 PDHA1 MPC2 MYL6 DLG3 NAPG APOE OSBPL2 HCCS NDUFV2 EML2 CSE1L AIFM3 PPP5C SNTA1 RIN1 RAP2C SNAP23 RPL7 GMFB PEX19 ACTR1A MIX23 PDE4D STRAP CACNB4 DLD AGAP3 NDUFA13 TALDO1 SGTB GABRB2 PPM1F AP2S1 H4C1 SEPTIN5 ALDH6A1 MMUT LMO7 TPP2 CCDC51 RPL9 PFDN2 NRAS PTPRA PAK1 SLITRK2 RIMS1 XPO1 CDC42EP4 HSD17B4 RPS4X SLC12A5 SURF4 GRIN2B PACS1 NDRG3 SLC9A6 SGTA VPS26A SIK3 CHMP7 FARSA EXOC2 PPP3CA COMMD9 LSAMP KALRN KIF5B ADGRL1 CUL5 PSMC1 RAB12 RAB31 RABIF DDX6 DGKB VSNL1 APOO ACTN1 SLC25A52 CRMP1 RAB11FIP2 APBB1 AIFM1 BCKDK ELMO2 CPNE8 MLEC TIMM22 EIF4B RPL11 PREPL STIM1 ACSL4 PAFAH1B2 ALDOC FAF2 LANCL1 SPTBN2 STMN1 CLINT1 CCT6A DNAJC11 STXBP1 EPN1 TPI1 SNCA PSMD14 TMEM65 GLG1 TM9SF2 TWF1 TIMM8A RPS6 ATP5ME CDH13 LARP1 HEPACAM ALDH2 MOG NADK2 TRIM32 LRRC59 USO1 PURA PCDH7 SLC6A17 IPO5 CDH2 GPS1 SLC1A3 GNG4 ATP5PD RAB10 SMPD3 DHODH AK1 HSP90AB1 SH3GL1 SPTBN1 DNAJA3 TOM1L2 DOCK3 RABGGTB FUS DLAT EPHA4 TBC1D17 GNG13 STRN SYT17 PREP MAPK3 PPP2R5C YWHAG ILK PTK2 LNPEP HSPA2 NAP1L1 PLEC PTPA MBOAT7 CROCC TRAPPC1 FARP1 GK MTX3 PPME1 PCBP2 RAB15 LRRTM2 NDUFS4 ILDR2 ACTA1 SVOP CDKL5 RAB21 CYLD WDR37 KPNA6 TMOD2 CBS IDH3A EXOC5 ARPC2 SRCIN1 UQCRC2 STAM NEFL CLTC SLC17A6 MSN OCIAD2 NME2 PHB2 NECTIN1 MAPK10 PSMD8 ADD1 CLPP SLC39A6 CTTNBP2 DMTN AAK1 KCNJ6 NDUFB8 LTA4H ITGB8 PSMA4 TNIK SYN1 RALA PI4K2A DENR ERMN LRRC4C EEF1B2 NUMBL CUL3 ARHGAP1 TJP1 CHL1 SNX17 IPO9 MAGI2 MPRIP AHCYL2 BMPR2 PCYOX1L HOMER2 SLC9A1 STX16 APMAP CADM4 ACAD8 INPP1 NEDD8 VAT1L MAOB TUBG1 NDUFS8 CFL2 SYT2 CALM1 STOML2 CSNK1G3 DHRS1 NDUFS2 NSFL1C DIP2B HNRNPA3 RPS3 FAM171B TUFM PRKAR2B SNX12 RAB2A PICALM CCT4 RPS10 STX17 TUBA4A PRPSAP2 KIAA1549 DOCK4 PNPLA8 SEC23A EPN2 ROCK2 GLRX5 PSMD11 GRM3 SCAMP1 GRIK2 NLRX1 ALDH1L1 GRM5 AP3S2 PSMA2 ATP1B1 CACNG3 ADGRL3 SLC2A1 EEF1A2 SLITRK1 PYCR1 DDOST USP5 ACLY TNR COX15 DNPEP PDXP DNM1 FABP3 ATCAY ATP6V1A TARS1 PRMT1 ACBD5 DNAJC13 CYRIB GRB2 XPNPEP1 ELOC TRAF3 DERL1 CTSD CELF2 FIS1 SEPTIN7 CALR DPP6 ATP1A3 SLC8A2 PFKL NRXN3 RAB3B C1QTNF4 GRIP1 ENO3 ADK PITPNA PCP4 CAB39 UCHL1 UQCRC1 AP1B1 ATP2A2 OPCML MAPRE3 DYNLRB1 SYNJ2BP DPYSL2 SV2A TKT GSTA3 PRRT3 ARL15 PRMT5 AK3 SNX27 NUDT11 PPP1R9B PRKCG RPLP2 EXOC6B RPN2 SLC22A23 CCT5 SLC25A20 HSD17B10 UQCC1 EIPR1 ATP8A1 VPS29 CTNNA1 SCRN1 GNB1 CNP ANKS1B PIN1 ARL6IP5 NCALD LANCL2 KRAS WDR48 C2CD2L GDI2 PFKP POR NTRK3 ARL8B STIP1 MDGA2 CISD1 NDEL1 CYB5R3 SLC39A10 GYS1 FAM171A2 SCN1B ABAT PCSK1N ERC1 PACSIN2 SORBS2 NFASC MACF1 TRAPPC2L LRRC4B DLST MLF2 PPP2R5D SHANK2 WDR1 PLS3 ARHGAP32 PDE1B ACOT9 ALCAM PSMC4 MTSS2 PCLO SLC4A8 PSMB5 MAP7D1 FSCN1 AP3M2 NIPSNAP2 BLMH PFN2 LAP3 HAPLN1 NUTF2 WASHC5 KLC1 ARF6 MAP1A GPD1L SNPH ARHGAP35 PISD RRAS2 MYO6 GNG7 CAND1 HM13 RAB3A LRPPRC FYN BRSK2 PAICS KLHL22 CNN3 CACNG8 ARRB1 WDR44 YWHAH SCYL2 PRKAB2 RAB35 INPP5A HDAC11 ANXA4 UBL4A GFAP RAB23 CYRIA WFS1 ROBO2 HSPA13 CACNB3 CPE SLC17A7 EMC6 DNM3 CDK14 RPS15A STXBP5L PLCH2 INA SHISA6 DNAJC5 GDA PGK1 RAB18 OSBP SHANK1 EIF5A GSR CACNB2 DDAH1 COPS4 RPTOR GLTP TOMM40L ADAP1 YWHAQ PPP2R2A ACSL6 SLC7A14 SYT7 HSPE1-MOB4 GNG3 PEX5L RDX CUL1 TENM4 PFN1 RPL7A ANXA11 SULT4A1 MTFP1 ERBIN CKB RASA3 DOCK9 ARHGAP21 SYT11 CCDC177 GPM6A HADHA VAMP3 HPCAL4 GAPVD1 DAD1 MTFR1L PRKAR1A VDAC2 SLC1A2 EIF4A1 KCND2 EHD4 ANXA5 S100B KCNC1 AP2M1 PSMA7 ATL1 VPS13C FAU PDE1A DOC2A GPR158 CNOT1 TUBA1A ALDOA SKP1 NDUFS1 SLC25A23 TMOD1 ARHGAP5 ELAVL2 MICU3 CASKIN1 NRXN2 ARFIP2 KIAA0513 SLC25A24 KCNIP4 GAPDH PI4KA MINK1 TRAP1 MBP TK2 MAP1LC3A RAB5C PPIA DDX1 AP3D1 PSAT1 PRDX4 RNPEP SLC27A1 ABCF2 HSPA1B MYL1 PDHB CACNG2 CNIH2 LGI1 MARK3 CPNE5 AIP LMNA CACNA2D1 AGK SCN3A SLC4A10 GOT2 RGS14 TLN2 LASP1 CEP170B OXCT1 PEBP1 EPS15L1 RPSA FRRS1L MARCHF5 PTK2B CRTAC1 TWF2 SNAP91 SCN2A WASF1 CYFIP2 ATP6V1E1 COQ5 PRAF2 NOS1 G6PD KCND3 CPNE1 HADH CASK TSG101 OGT PRDX6 DPYSL5 ENAH ARL2 GNAQ ALDH7A1 NT5DC3 RPL38 AKAP7 ICAM5 COQ6 ACTR3 SEPTIN4 IQSEC1 SYNCRIP PRPS1 RIMS2 SLC25A4 TRIM2 SNX1 MYO1D DGKG DSTN GPX4 COX5A NAP1L4 NBEA STXBP3 GHITM TIMM10 TPD52L2 ANXA3 PFDN6 RAP1B GNA13 ATP1A2 GBE1 ACTG1 H2AZ2 RPS18 CLIC4 ACAN ADCY1 PRDX1 PDIA3 GNAS GABRA4 ABCD2 PPA1 NDUFA9 STX1B ECI2 PCK2 CNNM2 ACACA GAS7 RPS16 CORO1B NCAM2 MFF DECR1 CSNK2B KCNA1 DNM2 RPL30 GCSH RAP2A GRM2 CRYAB HSP90AA1 GJA1 INPP5J RAB9B CYP46A1 LRRC57 C1QL3 PDK1 VIM TRAPPC4 SUCLA2 RHOT2 ATP6V1B2 GABRA5 SACM1L RAB5B PGRMC1 L1CAM MTCH2 RHEB MTX2 MPP2 UBE2N TMEM94 ITPR1 GABRA1 DCC GANAB OPA1 SORT1 CYTH3 UQCR11 PPIF KTN1 PRUNE1 TTC9B SCN3B CAMKK2 ANK1 RTN4RL2 VPS16 SYT1 SNX4 SGIP1 SLC25A12 SLC25A3 LRRC73 NPEPPS SH3KBP1 RPS5 PIK3C3 CANX NME3 RHOA HPRT1 TMED10 WDR47 TMED9 SNX30 GLUD1 MAG SIPA1L1 PSMA3 NANS VDAC3 ABLIM2 PTPN9 PALM2AKAP2 KCNA4 CDH11 SHANK3 GPD1 REEP1 CDC37 PLPP3 PPP3CB RAB27B CEP170 DGKZ SYT12 ACHE MYADM EXOC4 AP2A2 CRACDL HEBP1 PSD3 GMPPB ECPAS FBXL20 UNC13A CAMLG CALCOCO1 CAMK4 WASL ABCG2 AGPAT3 CSNK2A1 LRRTM1 SEZ6L2 CAPZA2 GDAP1L1 NEDD4L EEF2 AGAP2 CYB5A MYH10 ADSS2 PA2G4 APPL1 TCP1 HSPA12B RPL23A IQSEC3 DAAM1 AKR1B15 SCFD1 PPIB JUP DAAM2 PLXNA4 SYT3 PSMA1 TECR RPL23 MARK2 BRINP1 RMND1 RELCH GGA3 NCAN GRIN1 LRP1 VAMP4 COXFA4
